Paper: PMC6116372
Gene lists read by software from the paper's tables and supplementary files (Rummagene). Names were converted to human gene symbols, whatever the organism studied; row order is not kept.

Column: 13075_2018_1688_MOESM4_ESM.docx-0-Gene_symbol
Caption: in CD8+ T cells of patients with PM patients compared with DM patients, and **4**  Differentially expressed genes for CD8+ T cells of PM and DM patients. Tables S8 and S9 provide differentially expressed genes for CD8+ T cells of PM and DM patients at analytical stage 1 (including potential outliers) and analytical stage 2 (excluding potential outliers), respectively. (DOCX 106 kb)
Genes (483): ABCA2, ABCA3, ABHD17A, ABI3, ABLIM1, ACSL6, ACSM3, ACTA2, ACTN1, ACTN4, ADAM8, ADAP1, ADGRG1, ADGRG5, ADIPOR2, ADRB2, ADSL, ADTRP, AGAP1, AGMAT, AGO4, AGPAT4, AGPAT5, AHCY, AHNAK, AJM1, AKAP7, ALPK1, AMOT, ANKRD26, AOAH, APMAP, AQP3, ARAP2, ARHGAP10, ARHGAP21, ARHGAP33, ARHGEF11, ARHGEF12, ARHGEF28, ARL8A, ARPC5L, ASCL2, ATP1A3, ATP2B4, ATP9A, ATXN1, AUTS2, B3GAT1, B4GALT5, BATF, BBC3, BFSP1, BHLHE40, BMAL1, BPGM, C12orf75, C1orf21, C1orf216, C4orf50, CA6, CACNA2D2, CACNB3, CAMSAP2, CASP10, CASP6, CASZ1, CCL4, CCL4L2, CCL5, CD160, CD244, CD27, CD81, CD8A, CDC14B, CDCA4, CDCA7L, CDH23, CDHR1, CEACAM1, CEP78, CERCAM, CERS6, CFLAR, CHML, CHMP7, CHST12, CHST7, CIMAP2, CLCF1, CLDND2, CLN5, CMKLR1, CNKSR2, COL6A3, CPD, CR2, CRIM1, CRIP1, CSGALNACT1, CST7, CTNNA1, CTSW, CUBN, CXCR1, DAPK2, DCDC1, DDR2, DENND3, DENND5A, DEPDC7, DGKA, DGKQ, DHCR24, DHX32, DLG3, DLG5, DMAC1, DMPK, DMWD, DNAJC1, DNMBP, DNMT3A, DOCK9, DOK2, DPH5, DPP4, DUSP2, DUSP8, DYRK1B, EEIG1, EEIG2, EFHC2, EFHD1, EFHD2, EFNA5, EIF2S3B, EIF4G3, EIF5A2, ENC1, ENPP4, EOGT, EOMES, EPHA1, EPHX2, ERBB2, F2R, FADS1, FAM117B, FAM153A, FAM53B, FAS, FASLG, FBLN5, FBXL6, FCGR2B, FCRL6, FCRLB, FGFBP2, FHAD1, FHIP2A, FLNA, FOXP4, FRMPD3, FYN, GAB3, GALNT10, GALNT3, GATD3, GBP5, GCSAM, GFI1, GFPT2, GK5, GLB1L2, GLS2, GNAO1, GNG2, GNGT2, GNLY, GOLM1, GP5, GPR137B, GPR153, GPR155, GPR27, GPR68, GRAP, GRB10, GSTM1, GZMA, GZMB, GZMH, HERPUD2, HK2, HLA-DPB1, HNRNPLL, HOXC4, HSPG2, IDS, IFFO2, IFNG, IFNGR2, IFNLR1, IGF1R, IL5RA, IL6R, IL7, IMPDH2, INSIG1, ITGA6, ITGAL, ITGAM, ITGB2, ITM2C, ITPRIPL1, JAKMIP1, JAML, JAZF1, KCNQ1, KCNQ5, KDM4B, KDSR, KIAA1671, KIF13B, KIF19, KIF21A, KIF21B, KLF13, KLHL6, KLRD1, LAG3, LAPTM4B, LAX1, LDHB, LDLR, LEF1, LGR6, LILRB1, LLGL2, LPCAT1, LTBP4, MAN1C1, MAP3K5, MAPKAPK2, MATK, MCF2L, MCOLN2, METAP1D, MFGE8, MFHAS1, MIDN, MINDY1, MPST, MRPL10, MSC, MUC16, MVB12B, MVD, MXD4, MXRA7, MYB, MYBL1, MYO1F, MYO1G, MYO3B, MYO6, NAA50, NATD1, NBEAL2, NDRG1, NECTIN1, NELL2, NFATC2, NGFR, NHSL2, NIBAN1, NKG7, NLN, NMUR1, NPC1, NPM3, NRN1, NUAK1, NUMBL, OPTN, ORMDL3, OSBPL5, OSBPL7, PADI6, PAFAH2, PAICS, PALLD, PATL2, PAX5, PCBP4, PCSK5, PCYOX1L, PDE6G, PDE9A, PDGFD, PDGFRB, PDLIM1, PDZD4, PEG10, PHF21A, PIP4K2C, PKN3, PLA2G12A, PLAAT3, PLAG1, PLCG2, PLEK, PLEKHA2, PLEKHF1, PLEKHG1, PLEKHG3, POFUT4, PPP1R16B, PPP2R2B, PPP2R5C, PRELID2, PRF1, PRKAR1B, PRKCH, PROK2, PRR29, PRR5L, PRSS23, PTMS, PTP4A2, PTPRJ, PXN, PYHIN1, QTMAN, RAB11FIP5, RAB27B, RAB37, RABGAP1L, RALGDS, RANBP17, RAP1GAP2, RAP2A, RAP2B, RAPGEF1, RASSF1, RCAN3, RDH10, REG4, RETREG1, RFTN1, RGS10, RGS3, RGS9, RHBDF2, RIC3, RNF157, RNF166, RUNX3, S100B, S1PR5, SAP30, SATB2, SCD5, SELENOS, SERINC5, SERTAD1, SERTAD3, SESN2, SETBP1, SGCE, SGSM1, SH2D2A, SH3RF2, SH3TC1, SIGIRR, SIPA1, SIRAL2, SIRT2, SLAMF7, SLC15A4, SLC1A7, SLC20A1, SLC2A1, SLC2A14, SLC35G2, SLC40A1, SLC5A5, SLC66A3, SLC7A6, SLCO4C1, SMAD3, SMAD7, SOCS2, SOX13, SOX8, SPATA20, SPEG, SPON2, SPOPL, SRPK2, SSBP3, ST3GAL4, ST7, STAP1, STARD4, STOM, STRADB, STRBP, STXBP1, SUSD1, SUSD3, SYNE1, SYNE2, SYNGR3, SYNJ2, SYNM, SYT11, SYTL2, SYTL3, TBC1D19, TBC1D4, TBC1D8B, TBKBP1, TBX21, TCEA3, TEDC1, TFDP2, TGFB1, TGFBR3, TLR3, TMCC3, TMEM106B, TMEM14C, TMEM63C, TMIGD2, TMTC1, TMX4, TNFRSF10D, TNFRSF1B, TNFSF9, TOGARAM2, TOX, TP53I11, TPST1, TRABD2A, TRPC3, TRPS1, TRPV3, TSEN54, TSGA10, TSPAN2, TTC38, TTC9, TXK, UAP1, UBASH3B, UBXN10, USP28, USP51, USP6NL, UXS1, VIPR1, WDR47, WEE1, WHRN, XKR9, XPNPEP2, YPEL1, ZBTB38, ZDHHC14, ZEB2, ZFYVE28, ZNF335, ZNF439, ZNF487, ZNF516, ZNF550, ZNF629, ZNF683, ZNF821, ZSWIM1

Column: 13075_2018_1688_MOESM4_ESM.docx-1-Gene_symbol
Genes (262): ABHD17A, ACSL6, ADAM8, ADAMTS1, ADAP1, ADGRG1, ADGRG5, ADRB2, AKAP7, AKR1C3, APP, ARHGAP10, ARK2C, ARPIN, ATG2A, ATL1, ATP1A3, ATP2A3, AXIN1, B4GALT1, B4GALT6, BCL9L, BHLHE40, C1orf21, CA6, CACNA2D2, CAMSAP2, CAPN15, CASP10, CASZ1, CCDC88C, CCL4, CCL5, CCR9, CD200R1, CD27, CDYL2, CHMP7, CHPT1, CHST12, CHST2, CLIC5, CLN5, CLSTN1, COLQ, CRIP1, CRYBG3, CST7, CTSW, DENND3, DGKA, DGKK, DGKQ, DHX32, DIP2C, DMWD, DNMBP, DPY19L2, DUSP4, DUSP8, DYRK1B, EFHD2, EPHA1, EPN2, EPSTI1, EZR, FAM153A, FAM53B, FAT4, FCRL6, FGFBP2, FLNA, FOSL2, FRMPD3, GAB3, GALNT10, GALNT3, GATD3, GCSAM, GLB1L2, GNAO1, GNG2, GPR153, GPR27, GPRIN1, GSDMB, GSTM1, GSTM2, GZMB, GZMH, HBB, HELZ2, HIPK2, HLA-DPA1, HMCN1, HNRNPLL, ICAM2, IER5L, IFI27, IFI6, IFNLR1, IFT38, IGFBP7, IL6R, IL7R, INSIG1, INTS1, IRF7, ITGAL, ITGB2, JAG2, JAML, KDM4B, KIAA1671, KIF19, KLF13, KLHL6, KLRB1, KLRF1, LAG3, LAPTM4B, LAT2, LDLR, LGALS9B, LINGO2, LITAF, LLGL2, LRRC8A, LSP1, LSS, LTBP4, LY6E, MAPKAPK2, MARK4, MATK, MBOAT1, MCOLN2, MEF2D, MIDN, MPST, MSC, MSN, MUC16, MVD, MXD4, MYO1G, MYO3B, MYO9B, NAA50, NBEAL2, NCOR2, NFATC2, NKG7, NLRP2, NSMF, OASL, ORAI1, OTOF, PATL2, PAX5, PDE1B, PDE4DIP, PDGFD, PLAAT3, PLEKHA2, PPP2R2B, PRELID2, PREX1, PROK2, PRR12, PRSS21, PRSS23, PTMS, PTP4A2, PTPN20, PTPRJ, PXN, RAB11FIP5, RAB15, RAP1GAP2, RAP2A, RAPGEF1, RDH10, RGS9, RHBDF2, RNF166, RNF213, RPTOR, RUNX3, S1PR5, SBK1, SCAMP4, SESN2, SETBP1, SFT2D2, SH2D1B, SH2D2A, SH3BGRL2, SH3BGRL3, SH3RF2, SH3TC1, SH3YL1, SHISA5, SIGLEC7, SIPA1, SIRAL2, SLC15A4, SLC16A6, SLC1A7, SLC20A1, SLC2A1, SLC7A6, SMAD7, SOX13, SPART, SPATA2L, SPECC1, SREBF2, SSBP2, SSBP3, SSBP4, STRBP, SYNE1, SYNJ2, SYTL3, TAFA1, TAPBP, TBC1D4, TBKBP1, TBX21, TGFB1, TGFBR3, TLE1, TLR3, TMCC3, TMEM176A, TMEM176B, TMIGD2, TMTC1, TNFRSF10D, TNFSF9, TNRC18, TOGARAM2, TTC38, TXK, USP18, UXS1, VLDLR, VPS18, VPS37B, XKR9, ZBTB7A, ZEB2, ZFP28, ZFYVE9, ZMAT1, ZNF154, ZNF628, ZNF668, ZNF683, ZNF717, ZNF793

Column: 13075_2018_1688_MOESM6_ESM.docx-0-Gene_symbol
Caption: had a higher expression in HLA-DRB1*03-negative patients with myositis (Fig. 5b and Additional file **6**)  Differentially expressed genes in CD4+ T cells of HLA-DRB1*03-positive and -negative myositis patients. Table S11 and S12 provide differentially expressed genes for CD4+ T cells of HLA-DRB1*03-positive and -negative myositis patients at analytical stage 1 (including potential outliers) and analytical stage 2 (excluding potential outliers), respectively. (DOCX 16 kb)
Genes (5): CTSW, GOLGA8B, HPCAL4, SYNM, ZNF683

Column: 13075_2018_1688_MOESM6_ESM.docx-1-Gene_symbol
Genes (9): CTSW, GOLGA8B, HPCAL4, NUAK1, PHEX, PTGDR, SIK1, TCL1A, ZNF683

Column: 13075_2018_1688_MOESM2_ESM.docx-0-Gene_symbol
Caption: is similar. At the first analytical stage, we performed differential gene expression analysis using DESeq**2**  Differentially expressed genes for CD4+ T cells of PM and DM patients. Table S6 and S7 provide differentially expressed genes for CD4+ T cells of PM and DM patients at analytical stage 1 (including potential outliers) and analytical stage 2 (excluding potential outliers), respectively. (DOCX 18 kb)
Genes (9): ANKRD55, CCNB1IP1, CLIC5, CTSW, FCGR2C, GCNT1, HLA-F, P2RY14, S100B
